Paper: PMC428573
Gene lists read by software from the paper's tables and supplementary files (Rummagene). Names were converted to human gene symbols, whatever the organism studied; row order is not kept.

Column: 1471-2164-5-32.nxml--Gene_name
Caption: zinc transporters belonging to the ZnT family. These new genes were named SLC30A8 and SLC30A**1**  Human SLC30 family genes. Chromosomal localisations, number of exons, number of histidine residues between the fourth and the fifth predicted transmembrane domains (TMIV and TMV) and Genbank accession number of SLC30 genesSLC30A1SLC30A2SLC30A3SLC30A4SLC30A5SLC30A6SLC30A7SLC30A8SLC30A9SLC30A10
Genes (10): SLC30A1, SLC30A10, SLC30A2, SLC30A3, SLC30A4, SLC30A5, SLC30A6, SLC30A7, SLC30A8, SLC30A9
